Paper: PMC9504642
Gene lists read by software from the paper's tables and supplementary files (Rummagene). Names were converted to human gene symbols, whatever the organism studied; row order is not kept.

Column: jimaging-08-00227.nxml--Speaker
Caption: at the bottom of the pharyngeal cavity gives the width of the vocal tract. **Table 1**  VT MeasurementsSP1SP2SP3SP4SP5SP6SP7SP8MeanSD
Genes (8): SP1, SP2, SP3, SP4, SP5, SP6, SP7, SP8
